Paper: PMC9600443
Source: Rummagene, which extracts columns of genes from supplementary tables. Genes are given as human symbols even where the study used another organism, and not in the table's order.

Column: cells-11-03221.nxml--Gene_Name
Caption: the p53 pathway and its main regulator MDM2 protein based on published reviews [31,32] (**Table 1**)  Proteins involved in the regulation of p53 and MDM2 protein.+—detected in proteomic experiment, ↑—increased expression, ↓—decreased expressionDDB2XPCBAXCCNB1FLI1SMAD4SSBATMCSNK1DHAUSPGNL3
Genes (11): BAX, USP7, FLI1, SMAD4, XPC, CCNB1, CSNK1D, SSB, GNL3, ATM, DDB2
